Paper: PMC3008714
Source: Rummagene, which extracts columns of genes from supplementary tables. Genes are given as human symbols even where the study used another organism, and not in the table's order.

Column: pone.0014390.s001.xls-Protein_binding-GeneSymbol
Caption: **Table S1**  Selected genes. Table S1 contains an Excel file with 15 worksheets showing the selected genes belonging to each GO group. In the file, for each group, the list of genes, their symbols, titles, chromosome locations, expression clusters and FDR p-values obtained by selection method are shown.(0.40 MB XLS)  Click here for additional data file
Genes (887): CDC27, MAZ, H4C12, FANCM, CCDC82, UXT, SON, STK3, PDIA3, AP4S1, PREX2, NID1, CD151, ENC1, TTC1, TPR, RPS6KA2, GTF3C6, CD2AP, GAGE5, GABBR1, PCDHGA11, YWHAE, EIF3H, CBX5, RAD21, AHNAK, GANAB, SCNN1A, HSPH1, CALM3, IGFBP7, MIF, GAGE2C, CCL2, LAMTOR5, HIP1, POT1, API5, STK38L, SRSF7, MMP14, UFL1, CAVIN1, FCGRT, UHMK1, RIPK2, PLK4, PPIA, ZNG1E, MRE11, HHIP, KPNA6, CD81, ZBTB38, PXDN, NEK1, PIGK, ADAM9, TAX1BP3, SGO2, RPL14, HIPK3, VTA1, NAE1, UBTF, DZIP1, PDIA4, SARNP, ZNG1F, ORC3, BRCC3, ARHGDIA, ARHGAP18, PDLIM7, EIF3A, EIF2S2, ATG12, TRIM8, RPS27A, NIFK, TACSTD2, SCAF11, CXCL8, TIPRL, LRRC17, RBBP4, VASP, DIDO1, GNL3, TBK1, AIMP1, PHF20L1, MTREX, HNRNPAB, GAGE8, RPN1, SHANK3, ERBB2, MPHOSPH10, TOMM5, SNRPE, HMGA1, MPHOSPH6, PTS, MPZL1, NOL8, H4C4, CNIH4, GAGE4, NMI, AP5M1, BSG, GAGE1, MAD2L1, BARD1, SUMO1, NLGN1, RAB18, CDH11, LZIC, SPTBN1, HSPA1A, HSP90AB1, PCDHB14, VCX2, RAB35, ATP5PB, TGM2, THOC2, GEMIN6, TGOLN2, FABP4, ZNG1A, SMCHD1, SNRPG, FBXO5, RFXAP, SCT, ZFPM1, COL5A1, AP3M1, NTN4, AKAP9, CNTNAP3B, XIAP, KNL1, EID1, DCBLD2, ACTN1, RFFL, KPNA3, PBXIP1, LRRC37A, DNASE2, RGS4, CNDP1, CCND1, GPBP1, NUDT14, CASP2, HSPG2, PTPN12, CAPZB, VPS13A, KAT2B, FGD5, ZBTB18, YES1, MNAT1, LASP1, KRR1, CKLF, BLOC1S6, SNAP23, MRPL17, TFB2M, FAS, SAP18, DHCR24, GNPAT, NCAPG, MYLK, WWP2, DEK, ITGB3BP, DLST, MLPH, LRRC49, SLC39A7, ANXA6, CARD16, BGN, APP, WBP4, MKLN1, ACTR2, CCDC59, TAX1BP1, RICTOR, THRAP3, PLEC, TMSB15B, NPAS2, TRRAP, DENND4A, UGP2, SPTAN1, GSN, IL1RN, EMILIN1, BCAT1, UBC, COPS2, RAPGEF1, CSNK1E, TOP2A, LTN1, EPRS1, NAMPT, GAGE2A, CEP57, COL18A1, DIAPH2, ZNHIT3, TGFB1, TRMT10C, DST, HSPE1, ANGPT2, MOB4, SERPINH1, IFI16, MLXIP, DPYSL4, UBE2M, MEX3C, NEGR1, RPS14, SEPTIN7, RC3H2, CREBRF, CDK7, FAR1, DAPK3, CCNH, COPS4, NEXN, NPTN, UNC5B, PHIP, CCAR2, RIT1, CCDC88A, SMC4, HINT1, JMJD1C, RPF2, SUPT6H, TAF1D, ECE1, ABRAXAS1, TANK, COMMD8, SEPTIN9, COL13A1, GCC2, ADAM23, TOP1, PCDHGA3, NUDT21, ASF1A, HAT1, RAD17, HNRNPL, BMP6, JAG1, UBB, CFL2, RABGGTB, HSPA1B, DNM1L, MED21, PRNP, LAMB1, ITCH, SPOPL, RPS11, TSPAN4, VRK2, GAGE6, PDS5B, DPY30, CORO1C, CWC22, BRCA2, CTNND1, ZBTB41, TIMP2, PPFIA1, INHBA, SMARCAD1, CCN1, PAIP2, RORA, CENPF, SCARF1, RAB8A, GOLGB1, CSE1L, CALM1, TIMM8B, SNRPD2, NACA, PIAS1, SMARCC1, IGL, ATP6AP1, RBPJ, CCNC, RCHY1, UTRN, NOP10, WSB1, SYNCRIP, ITGAE, FKBP1A, PSMG1, NR2F2, DNAJC2, RGS6, RCN3, H4C3, BAIAP2L2, LAMA4, PPP6R3, TMOD3, SH3GLB1, DNAJC17, KLF2, BMPR2, CCT8, PPP1R12A, PABPC4, BCLAF1, CLIC4, SYNE2, ZNF587, SMAD1, RBM39, HYOU1, AMFR, EZR, SNRPA1, BRWD1, SERPINE1, PLOD1, SRSF3, SRRM2, USP8, ERAP1, H4C9, SUPT20H, ZNF277, IDS, OXCT1, TRAK2, DDOST, CSNK1A1, CDK9, GATA3, HIF1A, EIF2S3, VDAC3, GSKIP, GNAS, PIK3C2B, FCHO2, LUC7L3, ATP7B, PPIL3, STAG2, PBK, SSX2IP, HIPK2, DDX3X, VWF, FGD4, GOPC, SMURF2, EIF3K, PIK3C2A, TFEC, THOC1, ATG5, OGT, MSN, RHOB, NONO, HMGA2, MECOM, TPRKB, SUV39H2, ACP1, CXCR4, DCTN6, ZFP36L1, RAC1, PCM1, SET, RB1CC1, MEX3D, SEC24D, PSMD14, IFT88, MCAM, PACS1, PIK3CA, SF3B6, PRKDC, EXOSC8, B4GALT1, ATF2, ATRX, GINS4, MED31, ORM1, GAGE2E, EXOSC1, PFKL, ATM, DIS3, SPEN, MRPS31, EPAS1, AKIRIN2, EWSR1, MTF2, IL34, MYO6, DBN1, GMFB, DNAJC14, SRPK2, H4C2, VPS35, BCAS2, DYNLT3, ZHX1, KBTBD8, H4C8, PTPN9, DHX36, TNS1, NR1D1, NRG1, RGPD6, RGS2, ZFYVE16, EIF5A, ATP6V0A1, TXNDC9, NUF2, DPH3, UBE4B, SEC61A1, HLTF, NPM1, ZBTB33, IGF2R, H4C5, CTNNAL1, RNF7, MYNN, TCF4, TP53, H4C11, KCNG2, PLRG1, ADAM12, THRA, TNFRSF21, SP100, VAMP7, FBN1, ENG, ARAF, NPFF, MT-ND4, BCCIP, DNAJC8, ARPC4, KLHL4, DBT, TNFRSF10B, ELF1, CHM, DDX1, SNX16, PFN1, RPL31, PSMA6, BCR, TPM3, FLOT2, IGFBP4, ATR, KIF20B, MAP2K6, ORC4, ARHGAP5, PSMA5, CDH5, RO60, ARF6, TRIM5, RNF6, RBBP6, CYBA, CAB39L, UHRF1, XRCC4, DOCK9, PXN, DNAJB14, ATP2B4, ITGA6, APC, SRC, ZKSCAN8, GAGE2D, SERPINB9, RPL23A, PHF3, TOMM7, SLC4A7, TXNDC17, VPS26A, TNFRSF11A, IQGAP1, TNPO1, HCFC2, SMAD3, NR2F1, FERMT2, VRK1, SLC24A1, PCDHGA6, TAPBP, RAD50, PCDHB13, RAVER2, CDKN1B, ASPM, IQGAP2, FLNA, RAB3IP, EIF4G1, GTF2B, TWF1, MDM4, KCTD15, RGPD8, RAP2B, UFM1, PSMA1, HSP90AA1, FLNB, PVR, SH3BGRL, RSF1, PALM2AKAP2, SUB1, EGFR, LEPR, METAP2, PCDHGA5, HNRNPH1, PJA2, LRRC40, H4C1, RANGAP1, TAF13, BAZ2B, RNF19B, SP1, MBD4, CREB1, TIPIN, GULP1, RAN, H4C13, DLGAP5, ITGB3, EEF1E1, SMC2, CRKL, GAGE2B, ACVR1B, SDAD1, NDC80, FUS, RNF19A, RAPGEF6, ZYX, PCDH9, CALD1, GTF2H1, WDR1, CIP2A, COPA, BTBD9, PHACTR2, RAB1B, DCAF6, SRP54, STAB1, RIGI, PCDHGA12, ZBTB10, IL7R, BTF3, SNAPC3, CTNNB1, DBF4, CDC42BPA, RFC4, MMP2, TGFBR2, ARHGAP24, USO1, H4C6, UBE2D3, HNRNPM, NAA15, USP15, ZNF24, UTP11, CLIP1, ARG2, PECAM1, LSM1, PRP4K, CASP8AP2, PIGF, PMAIP1, TAF9, EXOSC9, ELK3, PTGS2, PEX3, GAGE12G, SOX4, PRKAR1A, PLOD2, PPP4C, ERF, ZWILCH, DPYSL2, CALR, FSCN1, PTGER3, SNRNP40, THBS1, CTBP1, PCBP2, PSMA3, SDHB, CSGALNACT2, PNN, SHB, RRP1B, SNX21, EIF2S1, STAT3, CXCL11, PRORP, PGRMC2, TTK, WDR33, PTPN2, ABCA1, KITLG, SF3B1, RAD54B, CETN2, NFU1, SURF4, PANK2, CEP97, RXFP1, GNAI2, SACS, ERGIC2, GABPA, FLNC, CALM2, EIF5B, UACA, FUBP3, PIK3C3, ATP2B1, IL6ST, ING3, RPP30, GAGE7, DACH1, F2R, HAX1, EEA1, ADAM15, GPX1, MARCKSL1, EHD1, IL36A, TRIP11, CCT2, RAB27A, TRIM59, SRSF11, NRIP1, RAB3GAP2, MSH2, SMC3, CAVIN2, SBDS, INTS12, CUL5, SEPTIN10, TRIM23, SSB, PSPH, CEP290, RDX, YWHAH, ENO1, PDZD11, PPIB, CDKN3, PHLDA1, ITGA5, TGIF1, DERL1, RECQL, DAAM1, FLI1, ZRANB2, P4HB, C4orf46, PPFIBP1, PCDHGA10, ILF3, GAGE12F, MYCBP, APH1A, CLU, RNF11, H4C16, RBM14, ATXN3, RNF166, CNTNAP3, TMSB15A, POSTN, UBXN4, DYNLT1, RNF13, ANGPT1, TTC3, H4C15, FHDC1, CAV1, HLA-G, DOK6, TXNDC5, COMMD10, ERGIC1, COPB1, RAP2A, KLHL28, FMNL2, DOK3, RSBN1, MYLIP, YWHAZ, SUDS3, GRPEL2, LEO1, PSMG2, KDELR1, CTSB, LZTS1, ITGAV, STX6, KPNA2, PBRM1, H4C14, CHD9, FGF18, VCP, SH3RF1, PRKRA, GAGE12J, DAPK1, RAD51D, SNX4, MRPS22, ORM2, TAF6L, SREK1, RAB8B, CD93, ALDOA, CRIM1, RPS20, CEP63, BMP5, NDUFS1, KIF5B, APLP2, ATP6V1C1, CDC42, FN1, CSF2RB, ADD3, CASP4, UGGT1, TOMM22, ZEB1, SYNPO2, RGPD5, SKP2, UBE2V2, ZNF652, ADAM10, ECT2, DNAJC3, LYAR, CYCS, MARCKS, EPB41L3, LRIG2, ZNG1B, SEPTIN11, TNFSF15, GNS, RYBP, ROCK1, MRPS14, HYAL2, TDP2, NBN, NDUFAF4, TPD52L2, EIF3E, SEC63, CFLAR, WFS1, TTLL3, CENPE, PTTG1, EIF3J, NEDD9, PRPF40A, DDX21, RANBP2, CD99L2, CIRBP, LAMTOR3, GAGE12I, LIG4, NCK1, AQP1, COL4A5, NAA35, TPM4, LTBP1, EEF2, LSM3, CDK2, PSMC2, POLR1D, TMF1, PDCD10, G2E3, LRRC37A2, HSPA4L

Column: pone.0014390.s001.xls-Actin_binding-GeneSymbol
Genes (60): FLNC, FHDC1, COL4A5, ENC1, DBN1, ADD3, IQGAP2, CXCR4, DAAM1, ALDOA, ACTR2, CFL2, VASP, EPB41L3, GSN, FLNA, TTLL3, EGFR, DST, ARPC4, NEXN, CALD1, EZR, TNS1, CCDC88A, SPTBN1, UTRN, FGD4, TPM3, GMFB, MYO6, SPTAN1, CAPZB, FMNL2, MLPH, PLEC, PHACTR2, LASP1, DIAPH2, YWHAH, TPM4, TMSB15B, PFN1, CORO1C, UXT, SYNPO2, RDX, WDR1, SCNN1A, STK38L, ACTN1, HIP1, TWF1, SYNE2, TMOD3, FLNB, KLHL4, FSCN1, MARCKS, TMSB15A

Column: pone.0014390.s001.xls-RNA_binding-GeneSymbol
Genes (128): MBNL2, SRSF11, DDX1, BARD1, SECISBP2, U2SURP, SHB, LSM1, RPS20, HNRNPAB, RBMS1, HNRNPL, NUDT21, EIF2A, HNRNPM, PRORP, LARP4B, EXOSC8, NIFK, SLIRP, TAF15, UHMK1, CALR, DCAF6, RBM39, UNC5B, SUPT6H, AIMP1, FUBP3, EIF4G1, DDX21, SON, RPL22, PABPC4, EXOSC6, ZFP36L1, LSM3, SRP54, PRKRA, NONO, FXR1, MT-ND4, EIF2S1, RAVER2, EIF5A, EXOSC9, SRSF4, DIS3, SBDS, RPL14, RO60, RPL31, CWC22, RIGI, TDRKH, THRA, MRPL21, DDX18, RPS14, RPL19, LARP7, SNRPG, RPF1, PNPT1, CDK9, KRR1, RBMS3, TRNT1, CAVIN1, THOC1, NR1D1, SRSF7, MEX3C, RPL12, SNRPE, PSMA6, TRDMT1, IGL, LARP4, ZMAT3, HNRNPH1, EWSR1, RBM41, NOL8, SRP72, AQR, PCBP2, ILF3, RNPC3, DDX52, IGF2BP3, SF3B6, MRPS17, MEX3D, ZNF638, SNRPA1, SPEN, THOC2, FLI1, RPL23A, PUM3, MAZ, MTPAP, LUC7L3, MBNL1, PSMA1, STAU2, SYNCRIP, RBM25, DDX3X, RBM34, SSB, FUS, CIRBP, EXOSC1, EIF2S2, PUS7L, ZRANB2, RPS11, ZCRB1, NPM1, RBM14, RPL15, SRRM2, MRPL1, DNAJC17, KIN, SRSF3

Column: pone.0014390.s001.xls-Structure-specific_DNA_binding-GeneSymbol
Genes (21): SSBP1, MSH2, NFIB, KIN, USP8, ZNF638, ZEB1, EGFR, SSBP3, BRCA2, SUB1, SPEN, SP1, RPA3, PMS1, POT1, MRE11, RBMS1, IFI16, TP53, MTERF1

Column: pone.0014390.s001.xls-Translation_initiation_factor-GeneSymbol
Genes (16): EIF3J, EIF2S2, EIF2S3, EIF3H, EIF2S1, EIF5A, EIF2A, EIF4G1, MTIF3, EIF5B, EIF3A, EIF5, MTIF2, GTF2B, EIF3E, EIF3K

Column: pone.0014390.s001.xls-Transcription_corepressor-GeneSymbol
Genes (23): TFEC, TDP2, PBXIP1, HIPK2, PLRG1, SAP18, NRIP1, TGIF1, FUS, CASP8AP2, ERF, SPEN, NR2F2, NR1D1, ELK3, ZEB1, ENO1, EID1, THRA, RYBP, SP100, COPS2, PIAS1

Column: pone.0014390.s001.xls-NADH_dehydrogenase_activity-GeneSymbol
Genes (18): NDUFAF2, NDUFA2, PTPRO, NDUFS1, MT-ND4, UNC5B, NDUFA7, NDUFA3, CRYZ, NDUFS4, CRYZL1, HNRNPM, MT-ND6, NDUFB3, NDUFA12, NDUFB2, DCAF6, NDUFA6

Column: pone.0014390.s001.xls-1-phosphatidylinositol-3-kinase-GeneSymbol
Genes (5): PIK3C2A, ATM, PIK3C3, PIK3C2B, PIK3CA

Column: pone.0014390.s001.xls-Cis-trans_isomerase_activity-GeneSymbol
Genes (14): PPWD1, RGPD6, RGPD8, CWC27, RANBP2, PPIB, PPIA, PPIG, FKBP1A, NKTR, FKBP3, RGPD5, PPIL3, PIN4

Column: pone.0014390.s001.xls-Hydrolase_activity-GeneSymbol
Genes (101): DYNLT1, RSF1, EEF2, ARHGAP5, RAP2A, MTREX, GNAQ, ATP2B4, GBP1, ATRX, KIF14, CHD9, RECQL, PLA2G4A, FANCM, LOXL2, TAPBP, HLTF, DDX52, CRBN, RAB35, DDX3X, ABCA1, TOP2A, EIF5, NAV1, RAB8B, RAB18, EHD1, RHEB, RAB27A, EIF5B, DHX36, SMARCAD1, VCP, FIGN, SRP54, ASCC3, ARL4A, ATAD2, ATP7B, RIGI, DYNLT3, ATP6V1D, MTIF2, ARF6, ORC4, DDX1, RAD51D, ATP6V1C1, ATP6AP1, RBBP4, ATP5PB, KIF18A, SAR1A, MSH2, EIF2S3, MYO6, RAC1, HLA-G, ATP5F1C, DDX21, ABCE1, DHX15, CETN2, KIF15, KIF5B, NUDT14, SMC3, CANT1, ATP8B1, KIF9, RAD51C, ARF3, TRIM23, ATP5ME, CENPE, DNM1L, KIF2A, GNAI2, RAP2B, RAD54B, KIF20B, RHOB, RND3, HELLS, PSMC2, GNG11, NUDT3, RAN, GNAS, TTF2, ATP2B1, RFC4, RAD17, CCT8, SEPTIN9, ENTPD4, CDC42, DDX18, PPA2

Column: pone.0014390.s001.xls-Protein_transporter_activity-GeneSymbol
Genes (18): TOMM7, KPNA2, KPNA3, CSE1L, USO1, C4orf46, SHB, ITGB3BP, ZFYVE16, VPS26A, AP4S1, TOMM22, TNPO1, GANAB, TOMM5, SEC61A1, KPNA6, SEC62
